Paper: PMC7523398
Source: Rummagene, which extracts columns of genes from supplementary tables. Genes are given as human symbols even where the study used another organism, and not in the table's order.

Column: 12989_2020_Article_378.nxml--Gene; 12989_2020_378_MOESM1_ESM.docx-0-Variable
Caption: and SELP had mRNA abundance substantially higher than the endogenous control gene (TBP, Table **2**)  mRNA expression of seven genes in primary hCAECs treated with sera from 106 non-CBPs and 82 CBPsaBiosensor PC1CCL2CCL5CXCL8CXCL12ICAMSELPVCAM
Genes (5): CCL2, CCL5, CXCL12, CXCL8, SELP
